Gene lists read by software from the paper's tables and supplementary files (Rummagene). Names were converted to human gene symbols, whatever the organism studied; row order is not kept.

Genes (7): HNRNPA1, HNRNPA3, HNRNPH1, HNRNPH2, HNRNPK, HNRNPR, HNRNPU
Column: 13073_2021_Article_870.nxml--Gene
Caption: 58 genomic disorders based on previous CNV morbidity maps and the DECIPHER database (Table **3**)  Genomic disorders spanning NDD HNRNPsHNRNPH1HNRNPUHNRNPKSYNCRIPHNRNPDHNRNPR

Genes (6): HNRNPD, HNRNPH1, HNRNPK, HNRNPR, HNRNPU, SYNCRIP
Column: 13073_2021_Article_870.nxml--HNRNP
Caption: 58 genomic disorders based on previous CNV morbidity maps and the DECIPHER database (Table **3**)  Genomic disorders spanning NDD HNRNPsHNRNPH1HNRNPUHNRNPKSYNCRIPHNRNPDHNRNPR

Genes (6): HNRNPH1, HNRNPH2, HNRNPK, HNRNPR, HNRNPU, SYNCRIP
Column: 13073_2021_870_MOESM1_ESM.xlsx-Table_S1_cohorts-Unnamed_5
Caption: cases were identified in large exome or genome sequencing studies, as identified by denovo-db v**1**  Additional file 1: Supplementary Tables S1-S12. Table S1. Cohorts utilized in current study. Table S2. Pathogenicity predictions by gnomAD and GeVIR for each hnRNP. Table S3. Significant p values of two-way ANOVA between cell type and transcripts per million (TPM) for each NDD HNRNP’s GTEx data. Table S4. P values and fold change for scRNA data from developing human cortex. Table S5. Significant p values of two-way ANOVA between cell type and fold expression for each HNRNP. Table S6. De novo enrichment and CLUMP analyses of current cohort. Table S7. Phenotypes among HNRNP-related disorders. Table S8. Uncorrected p values for pairwise Fisher’s exact tests for each phenotype occurring in 20% of an HNRNP group. Table S9. Uncorrected p values for phenotype correlations between each HNRNP-related disorder. Table S10. Variants and phenotypes for HNRNPs with < 3 probands. Table S11. Probands with copy number variants. Table S12. Shared HPO terms with similarly presenting genetic disorders

Genes (21): HNRNPA0, HNRNPA1, HNRNPA2B1, HNRNPA3, HNRNPAB, HNRNPC, HNRNPCL1, HNRNPD, HNRNPDL, HNRNPF, HNRNPH1, HNRNPH2, HNRNPH3, HNRNPK, HNRNPL, HNRNPLL, HNRNPM, HNRNPR, HNRNPU, HNRNPUL1, HNRNPUL2
Column: 13073_2021_870_MOESM1_ESM.xlsx-Table_S2_gnomAD_and_GeVIR-Table_S2_Pathogenicity_predictions_by_gnomAD_and_GeVIR_for_each_hnRNP

Genes (8): HNRNPD, HNRNPH1, HNRNPK, HNRNPR, HNRNPU, HNRNPUL1, HNRNPUL2, SYNCRIP
Column: 13073_2021_870_MOESM1_ESM.xlsx-Table_S8_p_values_NDD_HNRNPs-Unnamed_12

Genes (9): HNRNPF, HNRNPH1, HNRNPH2, HNRNPH3, HNRNPK, HNRNPR, HNRNPU, HNRNPUL1, SYNCRIP
Column: 13073_2021_870_MOESM1_ESM.xlsx-Table_S8_p_values_NDD_HNRNPs-Unnamed_21

Paper: PMC8056596
